Paper: PMC11971334
Gene lists read by software from the paper's tables and supplementary files (Rummagene). Names were converted to human gene symbols, whatever the organism studied; row order is not kept.

Column: 41419_2025_Article_7580.nxml-Table_2-Genes
Genes (17): ATP6V1A, CSF3, CSF3R, DPYD, ENO1, GALNT4, GALNT5, GLCE, HK2, INPP4B, IPMK, MECOM, PDK1, PFKL, PGM2L1, PKM, PLD1
